Paper: PMC7882399
Gene lists read by software from the paper's tables and supplementary files (Rummagene). Names were converted to human gene symbols, whatever the organism studied; row order is not kept.

Column: CEJI-45-43203.nxml--Gene
Caption: × 10–8 (P-values calculated using Fisher’s combined p-value method implemented in Haploview) [25]. In **Table 1**  Type 1 diabetes associated loci according to ImmunoBas [91] and the latest studiesPTPN22PHTF1CAMSAP2IL10IFIH1STAT4CTLA4ACOXLEFR3BAFF3CCR5AC080079.1orNOL8P1ADAD1IL21IL2LINC02357IL7RCENPWBACH2AL596442.1orAL049612.1TNFAIP3HLA class IISKAP2COBLIKZF1GLIS3NRP1IL2RARNLSINSBADITGB7ERBB3DGKAZDHHC17SH2B3CD69LMO7GPR183AL163932.1orLINC01550ZFP36L1orMAGOH3PDLK1CTSHRASGPR1IL27CLEC16ADEXIBCAR1SMARCE1ORMDL3CD226PTPN2FUT2PRKD2TYK2CDC34MADCAM1SIRPGUBASH3AAC002378.1C1QTNF6RAC2TLR7/8GAB3
Genes (42): SMARCE1 CENPW TYK2 IFIH1 IKZF1 ACOXL CD226 EFR3B CTLA4 SKAP2 BACH2 GLIS3 FUT2 CD69 IL27 SIRPG GPR183 COBL BCAR1 CAMSAP2 PRKD2 ITGB7 ORMDL3 AFF3 UBASH3A DLK1 IL10 NRP1 PTPN2 STAT4 BAD TNFAIP3 CTSH GAB3 SH2B3 IL2RA ZDHHC17 LMO7 CCR5 RNLS INS IL7R
